Source: Rummagene, which extracts columns of genes from supplementary tables. Genes are given as human symbols even where the study used another organism, and not in the table's order.

Genes (429): HES6, MLC1, FBXO31, CRACD, USP37, NPPA, LRFN5, COL23A1, TACC2, PALM, POC1B, GRIA2, FRYL, LINGO2, ZNF184, CDH20, CSMD1, HNF4A, ANAPC1, SLC4A4, PSTPIP2, IP6K2, DLGAP1, SIRPA, BLTP1, DRD3, TBC1D10A, SH3TC2, SFMBT1, LARP4B, BEST3, LBR, TNIK, ZNF407, AGPAT3, EXOC3L1, YOD1, C1orf167, C10orf71, ALOX5AP, RERE, SARNP, GABRB1, CMIP, ADAR, CTNND2, ZNF592, AHCTF1, ORM2, FBLN5, TCF7L2, PRUNE2, SORBS2, RPN2, IL17RA, SLC28A3, OPCML, RBM6, ZMIZ1, ADAM22, DOCK9, SLC35F4, INPP4B, DTL, TPST1, TMEM39B, AGBL1, ARMC2, PALM2AKAP2, EPHB2, COBL, TMEM132E, DNAJC10, PLXNA4, PDGFRA, MYH9, PLEKHA5, CSNK1G2, ADAMTS2, SELENOO, CHST12, SYCP2, SPOCK1, FER, MLPH, EFHD2, UNC45A, BAZ2B, TRABD, AKR1C2, SND1, MMP15, FAM13C, CENPE, GRM7, RAP1GAP2, IHO1, GAS7, STARD13, RAB12, RDX, DPYSL2, UTS2B, ENTPD1, SCARB1, PER2, CYLD, SPINK5, NELL2, CHIT1, AKNA, SRD5A2, MALRD1, TYR, LPIN1, DLG2, CDKAL1, ENPP4, TYK2, LEPR, STX2, CAST, ARL6IP6, MKX, C1orf35, CD27, SLC6A1, GALNT13, ARRDC3, TBCA, MIOX, MTX2, ELOVL6, PIK3R3, ACR, PPM1L, SAA1, SHISA6, MGST3, ENAH, ATG7, GPC5, DSG3, PCDH7, RHBDL3, CACNB2, GLDN, CC2D2A, PRDM16, SPOCK3, LBX1, CAMK2D, ALS2, ERC2, NFKB1, ANO5, CCDC66, SLC39A4, ISCA2, SEL1L2, CIROZ, SCARB2, ZNF263, MAL2, TFAP2D, DPT, USP4, FAM110B, TFEB, KIF21A, KCNH7, MLLT3, KCNS3, LARGE1, MEMO1, GPR137C, FAM47E, ADGRE1, APOL4, GPR162, PIEZO2, TOP1MT, PLCB1, TAB1, MSR1, GTF2H3, SLC35F3, CHD9, UBASH3B, CADM2, WDR64, NFKBIZ, TRABD2B, WWP2, DRC8, SCAPER, DPY30, PTGFR, NEDD4L, ARSA, GLIS3, RBFOX1, OTOP3, KCNJ5, GTF3C3, TRIM14, CELF2, BIN3, ETF1, ZNF331, NCAPH2, SPATA16, LRCH1, LCK, DSCAM, RNF144A, MAST2, RPS6KA2, GSPT1, TOX, CC2D2B, PCDH9, CNTNAP2, USP34, SUZ12, DEK, PCSK5, PEX13, BTRC, PDE4D, SRSF11, SYK, MCC, SGPP2, JAKMIP1, BIRC6, MFF, SMOC2, NRG1, TGFBR3, CEP164, CLYBL, RABGEF1, PCDHB7, LONP2, KIF18A, RGS7, OVOL2, CNTN5, TANC1, CPSF1, IGF2R, CDK8, UBE2QL1, ARHGEF7, ST6GALNAC1, WDR75, ANGPT1, FRMD4A, SEL1L3, NRXN3, EPHA5, COL22A1, ESF1, ATN1, SIGLEC5, GNB1L, DGKB, CPO, SNTG2, CNDP1, CA7, RBMS3, MEF2A, GAA, CBLB, ARL6, FHOD3, CNTN4, RNF166, EVA1C, CPXM2, IQCJ-SCHIP1, KIF13B, PAPPA, DNAJC21, SHANK3, COL4A2, TMC5, PDE5A, SLC4A10, TMEM132B, AARS1, NCKAP5, MYOCD, PRRG4, PPP6R2, USH1C, AK5, MERTK, NLRP1, CIMIP4, VGLL4, PREX1, ZC3H12C, PRPF40A, RHOA, CHD2, DENND5A, EPHA3, KRTAP13-2, UNC5B, CARS2, HSPA12A, MRPL55, SORCS2, DIAPH3, DIP2C, CCDC150, MGLL, SPAST, ATXN1, ABCA5, LPP, RAD51B, TNS3, PXDN, SLC30A6, METTL15, RALGAPA1, DUOX2, LRIG2, SPATA17, BABAM2, NCKAP1L, ING5, ALDH18A1, PRR11, PACRG, PHACTR1, PTPRM, MACROD2, RNF215, RALGPS2, PAK4, SASH1, BMP6, EYA1, XYLT1, THSD7B, DLC1, KIAA1671, RABL2B, CDH13, CSRP1, DNM3, PANK2, VSTM2L, IGSF9B, NF2, SETDB2-PHF11, NIPAL2, TCERG1, TENM4, GRID2, SV2C, SHB, TUBGCP6, HDAC10, PSD3, MAPK1, XPA, KCNH8, PTPRD, ZNF816-ZNF321P, CECR2, IDI2, GMDS, DNAH9, TTC23L, SLIT3, NSMCE2, KCTD5, PPDPFL, MANBA, TEC, FSTL1, WHRN, NLRC4, ARHGEF3, HSF1, NALCN, COL6A2, FOXN3, CDK5RAP2, DCTN4, AOAH, KATNIP, NAV3, CDK14, MBOAT1, PALLD, KCND2, DPYD, SEMA5A, PIMREG, MOV10L1, SRSF10, MAGI2, MATN3, CLPSL2, ST6GALNAC3, DOK5, PGAP1, SGCZ, SUPT3H, SERINC5, DOCK1, CDH23, MEF2C, FNDC3B, MYO18B, MTCL1, GABBR2, SH3GL2, EVI5L, NTN1, NXN, GMPPA
Column: 41421_2022_476_MOESM2_ESM.xlsx-Supplementary_Table_4-Unnamed_12
Caption: of > 10% in the unmapped sequencing reads from the ChinaMAP dataset (Supplementary Fig. **S1**)  Supplementary Tables

Paper: PMC9576698
